Gene lists read by software from the paper's tables and supplementary files (Rummagene). Names were converted to human gene symbols, whatever the organism studied; row order is not kept.

Genes (6): CYP51A1, FDFT1, FDPS, HMGCR, HMGCS1, SREBF2
Column: 41467_2020_14711_MOESM3_ESM.xlsx-Supp_Fig2c-Unnamed_1

Paper: PMC7033216
